Paper: PMC7156053 (part 2 of 2)
Gene lists read by software from the paper's tables and supplementary files (Rummagene). Names were converted to human gene symbols, whatever the organism studied; row order is not kept.

Column: pone.0231049.s001.xlsx-Sheet1-Table_S1_List_of_1804_filtered_genes_with_p_values_of_less_than_0_05_in_statistical_t-tests
Caption: from RNA-Seq. A total of 1804 genes with a p value less than 0.05 (**S1 Table**)  List of 96 filtered genes with p values of less than 0.01 in statistical t-tests.(XLSX)  Click here for additional data file
Genes (1656): AAAS AARS1 AASS ABCC2 ABCC9 ABI2 ABI3 ABL1 ACAA2 ACACB ACAT2 ACBD7 ACE ACKR3 ACLY ACO1 ACO2 ACSF2 ACSS1 ACTN2 ACTR1A ACTR2 ADAM10 ADAM11 ADAM28 ADAMTS6 ADAMTS7 ADAMTS9 ADAP2 ADCY6 ADGRE1 ADGRE2 ADGRE5 ADGRL2 ADI1 ADM2 AEN AFMID AGFG1 AGPS AHCYL1 AHRR AIF1L AKAP10 AKR7A2 ALDH2 ALDH8A1 ALDOC ALG10 ALG12 ALG2 ALKBH5 ALOX5AP AMBRA1 ANAPC2 ANKRA2 ANKRD11 ANKRD17 ANKRD52 ANOS1 ANP32A ANTXR1 ANXA1 ANXA2 AOC2 AOC3 AP1B1 AP1G1 AP1S2 AP2A1 APCDD1 APEX1 APH1A APOBEC3C APOBR APOL6 APRT AQR AR ARAF AREG ARFGAP1 ARHGAP15 ARHGAP17 ARHGAP19 ARHGAP28 ARHGAP4 ARHGAP5 ARHGAP9 ARHGDIA ARHGDIB ARHGEF11 ARHGEF16 ARHGEF2 ARID1A ARID2 ARMH4 ARPC1A ARPC1B ARPC5 ARX ASCL1 ASPM ASPN ATAD5 ATF4 ATF5 ATF6 ATF7 ATG13 ATG16L2 ATG7 ATG9A ATOSB ATP13A3 ATP1A1 ATP2B2 ATP5MK ATP6AP2 ATP6V0B ATP6V1H ATXN2 ATXN2L ATXN7L3 AUP1 AURKA AURKB AXIN1 B2M B3GNT5 BAG3 BAHCC1 BAIAP2 BATF3 BAZ1B BAZ2A BCAS3 BCAT1 BCL2L13 BCL6 BCOR BDNF BEND4 BHLHE41 BIN2 BIRC5 BLACAT1 BMAL1 BMF BMP5 BMPR1B BOC BSG BST2 BTBD1 BUB1B C1QB C20orf203 C2CD2L C3orf70 C4orf46 C6orf118 CA8 CABP4 CACNG8 CAD CALB1 CALCOCO1 CALHM2 CALHM5 CALM1 CALM2 CAMK2D CAMKMT CAMTA2 CAND1 CAPG CARD16 CARS1 CASC3 CASP2 CASP3 CASP4 CAVIN4 CBL CBLL1 CBX2 CBX5 CCAR2 CCDC14 CCDC150 CCDC174 CCNA2 CCNB1 CCND2 CCNF CCNG1 CCNJL CCNL2 CCT2 CD14 CD163 CD180 CD1D CD300E CD300LF CD33 CD36 CD37 CD4 CD44 CD52 CD68 CD74 CD83 CD93 CDC20 CDC25B CDC27 CDC50A CDC7 CDCA2 CDCA3 CDCA5 CDCA7 CDCA8 CDK13 CDK16 CDK17 CDK2 CDKL3 CDKN2AIP CDT1 CEBPD CELF2 CEMIP2 CENPA CENPE CENPF CENPK CENPM CENPN CENPO CENPU CEP164 CEP95 CES2 CETN2 CFAP92 CFI CFL1 CGB7 CHAF1A CHAF1B CHD7 CHML CHMP1B CHPF2 CHRAC1 CHRNA5 CIC CIITA CILP2 CIP2A CIT CKAP2 CKAP5 CKB CKLF CLASRP CLEC10A CLEC2B CLEC4A CLIC2 CLN6 CLSPN CMTR1 CMYA5 CNOT4 COL12A1 COL20A1 COL3A1 COL6A2 COMMD4 COMMD8 COP1 COPA COPG1 COPS2 COPS7B COPZ1 CORO1A COX4I1 CPA4 CPAP CPEB4 CPED1 CPS1 CPSF6 CPSF7 CPT2 CPVL CRB1 CRB2 CREB1 CREB3L1 CRIP1 CRIP3 CROT CRTC2 CRY1 CS CSE1L CSF1R CSF2RB CSF3R CSNK1G1 CSPG4 CSRP1 CST3 CSTA CTDSP1 CTH CTSA CTSC CTSH CUX1 CX3CR1 CXCL12 CXCL16 CXCR4 CYB5R3 CYBA CYBB CYP2S1 CYSRT1 CYTH4 DAPP1 DARS2 DBF4B DCAF1 DCAF10 DCAF12 DCAF16 DCAF5 DCP1A DCUN1D5 DDB1 DDIT3 DDN DDR2 DDX11 DDX42 DDX5 DECR1 DEDD DEGS1 DENND4B DENND6A DEPDC1 DEPDC1B DERL1 DESI1 DHCR24 DHPS DHRS2 DHTKD1 DHX34 DICER1 DIP2A DIP2B DLGAP1 DLGAP4 DLGAP5 DLL3 DLX5 DLX6 DNA2 DNAI3 DNAJB2 DNAJB4 DNAJC15 DNAJC25 DNHD1 DNMT3B DNTTIP2 DOCK10 DOT1L DPEP2 DPF2 DPP9 DSCC1 DST DTL DTX2 DUSP1 DUSP2 DUSP26 DVL3 DYNC1H1 DYNLL1 DYNLRB1 DYRK4 E2F1 E2F4 EAF1 EAF2 EBF1 ECHDC1 ECM2 ECT2 EEF2 EFCC1 EFNA5 EFS EFTUD2 EGR1 EGR2 EGR3 EHD1 EIF2B2 EIF3B EIF4A3 EIF4EBP2 EIF4G2 EIF5A ELAVL4 ELK1 ELL ELL2 ELP4 EMB EME1 EMP2 EN2 ENKUR ENOSF1 EP400 EPHB4 EPN1 ERAP1 ERAP2 ERBB4 ERGIC1 ERH ESPL1 ESYT1 ETV5 EVA1A EVI2A EVI2B EWSR1 EXO1 EXOC4 EXOC7 EXTL3 EYA1 F13A1 FADS3 FAM111B FAM120A FAM151B FAM184A FAM193A FAM234A FAM53A FAM78A FANCA FANCD2 FANCI FASTK FBLN7 FBXO32 FBXO38 FBXO46 FBXO8 FBXW11 FCER1A FCER1G FCGR2A FCGR3A FCGRT FCHO2 FCN1 FECH FERMT3 FES FGD2 FGD3 FGFBP3 FGFR3 FGFRL1 FGR FIGNL2 FILIP1L FIP1L1 FIRRM FKBP8 FLT1 FLT3 FNIP1 FOS FOSB FOXJ3 FOXM1 FOXO1 FPGS FREM2 FST FURIN FXYD5 FYB1 FZD1 FZD2 FZD3 G2E3 G6PD GABRA1 GABRR2 GAD2 GADD45A GALNT1 GANAB GATA2 GATA3 GATAD2A GBF1 GBP1 GBP2 GCA GDF10 GDF15 GDF6 GDNF GEMIN4 GEMIN8 GEN1 GGA3 GIMAP2 GIMAP4 GIMAP8 GINS1 GINS2 GINS3 GIPC2 GIT1 GJC1 GLDC GLI2 GLI3 GLIPR1 GLRB GLRX GLYCTK GLYR1 GMFG GNA12 GNAI2 GNGT2 GNL3L GOLGA7 GORASP1 GORASP2 GOSR1 GOSR2 GOT1 GPAT3 GPBAR1 GPI GPN2 GPR132 GPR183 GPR65 GPRC5A GPRIN3 GPX1 GRIA3 GRIN1 GRIN2C GRINA GRIP2 GRK2 GRK6 GRM3 GRN GRPEL1 GRTP1 GSN GSR GSTM1 GTF3A GTF3C2 GTPBP1 GTSE1 GUF1 H2AC11 H2AC8 H2AX H2BC11 H2BC13 H2BC14 H2BC17 H3-3B H3C1 H4C5 H4C8 HAAO HABP4 HACD4 HAP1 HASPIN HAUS5 HAVCR2 HCFC1 HCK HCST HDAC4 HDAC6 HDAC7 HEATR3 HEG1 HELLS HENMT1 HEXB HEY1 HGS HHEX HIF3A HILPDA HIPK2 HK3 HLA-A HLA-B HLA-C HLA-DQB1 HLA-DRB1 HLA-DRB3 HLA-DRB5 HLCS HLF HMGA1 HMGB2 HMGXB3 HNRNPD HNRNPU HPS4 HPX HRH2 HS2ST1 HS3ST3B1 HS6ST1 HSCB HSPA6 HSPB8 HSPD1 HTR2B HUWE1 HYCC2 IARS1 ID2 IFI30 IFI35 IFITM2 IFNLR1 IGDCC3 IGF2BP1 IGLON5 IKZF1 IL10RA IL11 IL16 IL17RD IL17REL IL1RN IL27RA IL2RG ILRUN INAVA INCENP INO80E INTS1 IPO13 IPO9 IQGAP1 IQUB IRAK3 IRF1 IRF5 IRGM IRS2 IRX2 IRX3 IRX5 ISG20L2 ISL1 ITGA11 ITGA4 ITGAL ITGAX ITGB2 ITGB7 ITPKA JADE2 JAK3 JAML JARID2 JCAD JDP2 JPH2 JPT2 JRK JTB JUNB KANK4 KAT7 KCNC4 KCNE3 KCNG1 KCNK6 KCNMB2 KCTD20 KDELR1 KDM3B KDM5C KDM6A KHDRBS1 KIAA0319L KIAA1191 KIF11 KIF14 KIF18B KIF20A KIF23 KIF2C KIF4A KIFC3 KLF15 KLF4 KLF5 KLF6 KLF7 KLHDC1 KLHDC8A KLHL13 KLHL21 KMO KMT2B KMT2D KNTC1 KPNA6 KPNB1 KREMEN2 KSR1 KYNU L3MBTL4 LAMA4 LAPTM5 LARP1B LARP4B LARS1 LASP1 LAT2 LATS1 LCP1 LCP2 LDB2 LDLRAD3 LGALS2 LGALS9 LIF LIG1 LIMK1 LIN37 LINS1 LIPN LMF1 LMNB1 LNPK LONP2 LPAR4 LPCAT3 LPIN3 LPL LPP LPXN LRCH4 LRP1 LRP10 LRRC17 LRRC20 LRRC25 LRRC28 LRRC39 LTAP1 LTBR LY86 LYPD1 LYPD2 LYPD6 LYPLA2 LYSMD2 LYZ MACF1 MAFK MAGED2 MAGT1 MALT1 MAN2C1 MAP2K4 MAPK1IP1L MAPK7 MAPKAPK5 MARVELD1 MAT2A MATN2 MAU2 MAVS MBD6 MBNL2 MBOAT1 MBOAT4 MCM10 MCM2 MCM4 MCM7 MCM8 MCUB MECOM MED1 MED15 MEF2C MEGF10 MEGF6 MELK METAP2 MFN2 MFNG MFSD1 MFSD12 MGRN1 MICU1 MIDN MIEF1 MIEN1 MIF4GD MINK1 MIS18A MIS18BP1 MKI67 MKLN1 MKNK1 MLEC MLF1 MLF2 MLLT10 MMP19 MMRN1 MN1 MNDA MON2 MOV10 MPDU1 MPEG1 MPZ MROH8 MRPL10 MRPL16 MS4A6A MSANTD2 MTA3 MTCL1 MTHFSD MTTP MUS81 MX1 MXRA8 MYBL2 MYC MYCN MYD88 MYL12A MYLK MYO1F MYO1G MYO7A MYORG NACC2 NAP1L1 NAPA NASP NBN NBR1 NCAPD2 NCAPH NCAPH2 NCBP1 NCKAP1L NCOA2 NCSTN NDC1 NDEL1 NDRG2 NDST1 NDST2 NDUFA7 NEB NEDD9 NEK4 NES NETO2 NFAT5 NFATC2 NFATC3 NFIC NFKBIA NFKBIZ NFX1 NGFR NID2 NIPSNAP3A NLRP1 NME4 NNMT NOCT NOL6 NONO NOTCH1 NPC1 NPIPB11 NPIPB2 NPLOC4 NPR3 NPTN NR1D1 NR2E1 NRARP NRAS NRBF2 NRBP1 NRXN3 NT5C2 NTAQ1 NTMT1 NTN1 NUBP1 NUCB1 NUF2 NUMB NUP188 NUP93 NUSAP1 NXF1 OAS1 ODAD2 OGDH OGFOD1 OGG1 OIP5 ORC1 OSBPL2 OSCP1 OSTF1 OTUB1 OTUD5 OTULINL OVGP1 OXR1 P2RX1 P2RY13 P3H1 P3H2 PADI2 PAF1 PAICS PAK2 PALM2AKAP2 PALMD PAPOLG PARP8 PARP9 PBK PBX3 PCDH18 PCDH7 PCDHB2 PCDHB5 PCDHGA5 PCDHGA9 PCDHGB7 PCNA PCNX1 PCNX3 PCSK7 PCTP PDAP1 PDCD6 PDE5A PDK1 PDK4 PDLIM5 PDLIM7 PDPK1 PDPN PDPR PDRG1 PECAM1 PELI1 PES1 PEX19 PFAS PGAP6 PGGHG PGPEP1 PHACTR1 PHC3 PHF12 PHF21A PHF21B PHF8 PHLDA1 PHLDA3 PHLDB3 PHPT1 PICALM PIF1 PIGQ PIGS PIGT PIK3AP1 PIK3C3 PIK3CG PIK3R5 PILRA PIMREG PIP4K2A PIP5K1A PIP5K1B PISD PKD1L2 PLAAT4 PLAGL1 PLAGL2 PLBD1 PLCB2 PLCH1 PLD2 PLEC PLEK PLEKHG2 PLK1 PLK3 PLK4 PMEL PMEPA1 PMS2 PNP PNPLA2 PODXL POFUT1 POFUT3 POLA1 POLA2 POLD1 POLDIP3 POLM POLR1A POLR2E POLR2J POM121 POP1 POU2F1 POU3F2 POU3F4 PPARG PPARGC1A PPCS PPM1B PPM1N PPP1R3C PPP2R1A PPP2R5D PPP4R1 PPP6C PPP6R1 PPP6R3 PPRC1 PRAM1 PRCC PRCP PRDM2 PREP PREX2 PRKAA1 PRKAB1 PRKAB2 PRKAG1 PRKAG2 PRKCG PRKCSH PRKD3 PRMT1 PROM1 PROSER1 PRPF3 PRPF4 PRR11 PRSS48 PRTG PSAP PSD4 PSIP1 PSKH1 PSMB10 PSME3 PSRC1 PTBP1 PTGER4 PTGIS PTPMT1 PTPN13 PTPN2 PTPN23 PTPN6 PTPRE PUM1 PXDC1 PXN PYGB PYGO2 QRICH1 R3HDM2 RAB14 RAB1A RAB1B RAB35 RAB6A RAB7A RAC2 RAD23A RAD51AP1 RAD54L RAD54L2 RANBP10 RANBP2 RANBP3 RANGAP1 RAP2C RAPGEF4 RARA RARRES2 RARS1 RASAL3 RASGRF1 RASGRP3 RASL12 RASSF5 RAVER1 RB1 RBBP8 RBM12 RBM23 RBM42 RBMX RBPMS2 RC3H1 RCAN1 RCE1 RCOR3 RCSD1 REELD1 REEP4 RELA RELCH RELL2 RELT REPS1 RERE REX1BD RFC3 RFX4 RGCC RGS19 RGS2 RGS4 RHBDL3 RHOB RHOT2 RILPL2 RIN2 RIPOR1 RMI2 RMND5B RNASE6 RNASET2 RND1 RNF10 RNF111 RNF123 RNF125 RNF126 RNF135 RNF141 RNF144B RNF224 RNF25 RNF40 RNF41 RNF44 RNPEP RNPS1 ROR1 ROR2 RP9 RPA1 RPA2 RPAP1 RPL11 RPL3 RPL36AL RPL38 RPRD1B RPRD2 RPS23 RPS6 RPS6KB2 RPTOR RPUSD3 RPUSD4 RRM1 RTKN2 RTN4 RUBCN RUNX3 RYR2 S100A10 S100A12 S100A4 S100A8 S100A9 SALL2 SALL4 SAMD4A SAMD9 SAMD9L SAMHD1 SAP130 SAPCD2 SARNP SASH3 SAT1 SCAF4 SCAMP2 SCAP SCARA3 SCIMP SCN1A SCN1B SCRN1 SCYL1 SDC1 SDC3 SDE2 SEC16A SEC24A SEC24C SEC24D SEC61G SEC63 SECTM1 SELENBP1 SELL SELPLG SEMA5A SEMA5B SENP2 SEPHS1 SERPINA1 SERPINA3 SERPINB1 SERPINB9 SERPINE1 SERTAD2 SETBP1 SETD1B SETDB1 SF1 SF3A1 SF3B2 SF3B3 SFRP1 SGK2 SGMS1 SGO1 SGPL1 SH3PXD2B SH3TC1 SHB SHMT2 SIAH2 SIDT2 SIGLEC10 SIGLEC9 SIPA1L1 SIPA1L3 SIRPB1 SIRPB2 SKI SKIDA1 SKP2 SLAMF7 SLC11A1 SLC15A3 SLC16A3 SLC18B1 SLC1A5 SLC20A1 SLC24A4 SLC25A10 SLC25A20 SLC25A37 SLC25A40 SLC2A1 SLC32A1 SLC33A1 SLC35A1 SLC35A4 SLC35G2 SLC39A13 SLC44A2 SLC44A5 SLC45A3 SLC6A12 SLC6A13 SLC6A9 SLC7A11 SLC7A5 SLC7A7 SLC8A3 SLC9A8 SLCO1B3 SLFN5 SLMAP SMAD5 SMCO4 SMG7 SMIM29 SMPD4 SNAPC3 SNCAIP SNRNP200 SNRPA SNX16 SNX20 SNX33 SOAT2 SOCS1 SOCS5 SORBS3 SORD SORT1 SOX1 SOX2 SOX3 SOX5 SOX8 SP100 SP2 SPACDR SPAG5 SPATA17 SPATA6 SPC24 SPI1 SPINT1 SPINT2 SPMIP11 SPN SPNS1 SPOUT1 SPPL2B SPRY1 SPSB1 SPSB4 SPTBN1 SQOR SRCAP SREBF2 SRGAP2 SRGN SRRM2 SRSF2 SRSF5 SSBP4 SSRP1 ST3GAL4 STAG1 STAMBP STAT3 STC1 STIM1 STIP1 STK26 STK40 STRA6 STX11 STX1A STX5 STXBP2 SUGP1 SUMF1 SUPT20H SUPT5H SYDE2 SYMPK SYNE3 SYNGR2 SZRD1 SZT2 TAB2 TACC3 TADA3 TAF1C TAF1D TAF8 TALDO1 TARDBP TARS1 TARS2 TARS3 TASL TBC1D10A TBC1D4 TBCD TBL3 TBX2 TBXAS1 TCF7L2 TCIRG1 TCOF1 TDRD7 TEAD2 TECR TEK TEKT1 TENM3 TENT2 TESC TET1 TFAM TFDP2 TFE3 TFG THAP4 THEMIS2 THSD1 THY1 TICRR TIMELESS TIMM44 TIPE2 TJAP1 TLE3 TLR1 TM9SF4 TMC6 TMC8 TMCO4 TMEM120A TMEM127 TMEM161B TMEM168 TMEM198 TMEM200C TMEM209 TMEM232 TMEM269 TMEM273 TMEM39B TMEM43 TMEM94 TMSB10 TMSB4X TMT1A TMX2 TNFAIP8 TNFRSF1B TNFRSF8 TNFSF13B TNFSF9 TNNC1 TNPO1 TNRC18 TOMM34 TOP1MT TOP2A TOP2B TOP3B TOR3A TOX TOX2 TPBGL TPD52L2 TPI1 TPMT TPP1 TPPP3 TRAF7 TRAM2 TRAPPC10 TRAPPC11 TRAPPC6A TRIB3 TRIM14 TRIM45 TRIM59 TRIM71 TRIM8 TRIM9 TRIP13 TROAP TRPC4 TRPC4AP TRPM2 TSC2 TSC22D2 TSC22D3 TSHZ1 TSPAN14 TSPEAR TSPO TTC13 TTC21A TTK TTLL12 TTLL3 TTYH3 TUBA1B TUBB4A TUFT1 TULP4 TUT1 TXLNA TXNDC15 TXNIP TYMP TYMS UBA1 UBA2 UBALD1 UBAP1 UBAP2 UBAP2L UBE2C UBE2K UBE2N UBE2R2 UBE2T UBE2Z UBE4B UBQLN2 UBR4 UBXN7 UCP2 UNC13C UNC5B UPF1 UQCRFS1 USB1 USF1 USF3 USP21 USP34 USP37 USP42 USP5 USP7 UVSSA VAMP8 VAV2 VAV3 VEGFA VEZF1 VIRMA VMO1 VNN2 VPS37A VSIR VSNL1 VXN WBP11 WDFY1 WDR36 WDR5 WDR76 WHAMM WNK1 WNT2B WNT5A WNT7A WSB1 XAF1 XPO1 XPO5 XPO7 XRCC2 XRCC3 YARS1 YBX3 YIPF3 YLPM1 YTHDF3 YWHAB YY1AP1 ZBTB39 ZBTB48 ZBTB7B ZC3H14 ZC3H18 ZCCHC7 ZDHHC20 ZFAT ZFHX3 ZFP36 ZFP36L1 ZFP91 ZGRF1 ZKSCAN1 ZMIZ1 ZNF107 ZNF207 ZNF318 ZNF335 ZNF347 ZNF365 ZNF384 ZNF385D ZNF394 ZNF425 ZNF43 ZNF488 ZNF519 ZNF563 ZNF592 ZNF609 ZNF646 ZNF689 ZNF69 ZNF714 ZNF717 ZNF730 ZNF732 ZNF799 ZNF800 ZNF850 ZNG1B ZSWIM2
